Paper: PMC4850482
Gene lists read by software from the paper's tables and supplementary files (Rummagene). Names were converted to human gene symbols, whatever the organism studied; row order is not kept.

Column: srep25270.nxml--Gene_Symbol
Caption: 0.05 and general characteristics of the proteins identified in each spot are listed in **Table 1**  Identification and characterization of proteins differently expressed in Obese hA-MSCs vs Non-obese hA-MSCsANXA5ACTN1SERPINB6ANXA1UCHL1MYH9LIMA1FLNAFLNBHSPH1PHBPDCD6IPEEF1DHNRNPA1PPP1R12ADPYSL3LMNACCT6AANXA2LASP1VCPRRBP1VIMNOMO1UBA1AARS2PFKPSEC23ARPSAPKMHSPA9ANXA6ACLYLARSSND1EIF3ILRPRRCHK1CLIC1MTAPHSPA5 (Grp78)HSPB1 (HSP27)GSTP1PGDALDOCTOMM40SERPINH1LONP1RANGAP1ALDH7A1RUVBL1DLSTCALD1PDIA4APEHHSP90B1 (Grp94)ENO1PREPACTG1COPS4HSPD1 (HSP60)HSPA8
Genes (57): AARS2, ACLY, ACTG1, ACTN1, ALDH7A1, ALDOC, ANXA1, ANXA2, ANXA5, ANXA6, APEH, CALD1, CCT6A, CLIC1, COPS4, DLST, DPYSL3, EEF1D, EIF3I, ENO1, FLNA, FLNB, GSTP1, HK1, HNRNPA1, HSPA8, HSPA9, HSPH1, LARS1, LASP1, LIMA1, LMNA, LONP1, MTAP, MYH9, NOMO1, PDCD6IP, PDIA4, PFKP, PGD, PHB1, PKM, PPP1R12A, PREP, RANGAP1, RPSA, RRBP1, RUVBL1, SEC23A, SERPINB6, SERPINH1, SND1, TOMM40, UBA1, UCHL1, VCP, VIM
